Paper: PMC9939640
Gene lists read by software from the paper's tables and supplementary files (Rummagene). Names were converted to human gene symbols, whatever the organism studied; row order is not kept.

Column: Table7.XLSX-Table_S2-Unnamed_1
Caption: Click here for additional data file
Genes (28): SLPI S100A16 PHLDA2 S100A6 PERP PCSK1N TNFRSF12A LCN2 LEFTY1 EPCAM CD55 ASS1 NPW CKB GPR15LG LMO7 CLDN3 CCND1 PPP1R1B PRSS3 GPX2 IFI27 S100A14 MDK CD24 SFN LGALS3 CSTB

Column: Table4.XLSX-Table_S2-Supplementary_Table_4_DEGs_in_the_single-cell_training_cohort
Caption: Click here for additional data file
Genes (151): SLPI HSPE1 CYSTM1 HSPB1 SELENBP1 ALDOA MAL2 PLA2G2A H4C3 NQO1 MT-ND5 TMEM54 GGH ADIRF TNNC2 DSTN TRIB1 GAL CLDN3 SLC12A2 KLK1 KRT20 PHGR1 SFN TMC5 ERRFI1 ITGA6 GPR15LG PRSS3 IFITM1 HES6 MLPH PERP KRT18 SEC61G PPP1R1B RPS18 PRAP1 CD9 IFI27 MT-CO1 CKB NCOA7 SERINC2 SOX4 NBL1 MISP IGFBP2 S100A14 KLF5 TXN S100A16 GPX2 CYP3A5 SLC26A2 FXYD3 ITM2C AGR3 RPS27 SLC39A4 S100A6 S100A10 GSTP1 CD24 LCN2 MT-ND2 EHF SDC4 C19orf33 TPM1 ENAH CD55 GPRC5A FHL2 MT-ND3 TMSB10 TRIM31 NUPR1 PDZK1IP1 AGR2 NPDC1 ATP1B1 CLDN4 SMIM22 CCND1 LEFTY1 TFF3 LGALS4 MGST1 COXFA4L3 CLDN7 NPW MUC13 CDH17 ANXA3 EDN1 S100P PCSK1N ATP10B F3 ARL14 C12orf75 PRSS8 CDX2 CXCL1 MYC LGALS3 ELF3 HSP90AB1 TSPAN8 MT-CO3 SPINK1 KRT8 HSP90B1 FAM3D TUBA1B CAMK2N1 CSTB LMO7 TSPAN1 MT1E MT-ND1 ASS1 TMEM45B ID1 EPCAM KRT19 ANXA2 MDK CEACAM6 SMIM24 FABP1 OLFM4 CA9 KRT7 IFITM3 MT-ND4 EEF1A1 CEACAM5 CNN3 LAMB3 BNIP3 PHLDA2 MT-CYB TINAGL1 PLAC8 S100A11 RND3 MT-CO2 DUOX2 TNFRSF12A

Column: Table6.XLSX-Table_S2-Supplementary_Table_6_Single-cell_marker_genes
Caption: Click here for additional data file
Genes (29): CCND1 NPW PCSK1N GPR15LG SLPI PERP TNFRSF12A CKB MDK ASS1 LCN2 PHLDA2 CSTB CD24 PPP1R1B MT-CYB PRSS3 CLDN3 GPX2 EPCAM S100A16 LMO7 CD55 IFI27 S100A14 S100A6 LGALS3 SFN LEFTY1

Column: Table5.XLSX-Table_S2-Supplementary_Table_5_DEGs_in_the_single-cell_validation_cohort
Caption: Click here for additional data file
Genes (204): SLC25A5 ACTN4 KRTCAP3 FLNB PHLDA2 DBN1 ASCL2 ASPH RASSF6 SERPINB6 FGFBP1 SYCP2 MT-ND4L ASF1B EPS8 NRP2 GOLM1 OLFM4 DGCR6 LCN2 HSPD1 FABP5 POF1B CLDN3 IFIT2 STAT1 INSIG1 SOX9 DSG2 BMP7 MT-ATP8 TMEM176A UBE2C CENPF CCDC85B RAB17 AURKA AGPAT2 FAM111B SMOC2 CSTB GAPDH LLGL2 GDF15 CDKN3 COMTD1 PIGR FTH1 EMP2 TPM4 PCBD1 AVIL CD151 LDLR PKMYT1 ACER2 AKR1C3 TSPAN3 LGALS3 ANXA4 AKR7A3 GCNT3 AREG TM4SF1 PKP3 TSC22D1 SFN CXCL1 SLPI S100A16 KLF4 NPW DIAPH3 SLFN5 ASPM GPR15LG FOSB CKB TACSTD2 PDLIM1 YBX3 TSPAN13 MT-ATP6 CTSE RPS12 NET1 LRATD1 CD24 EGLN3 LRP4 SQLE IL33 BAIAP2L1 EPPK1 TMEM176B SELENOW ERBB2 PRSS23 ETHE1 HSPA5 MGLL CDC20 MUC3A STARD10 TRAPPC9 MKI67 RHOBTB3 PERP MYH14 HBEGF LMNA GPX2 NMU ABHD11 P3H2 DMKN TOP2A RPL19 H1-0 CD320 TST S100A14 MLF1 AMN IER3 MDK CDC42EP5 ACHE RASEF CDKN2A DMBT1 ST14 WDR90 ASS1 ANKRD36B RHOB CDX1 SH3BGRL3 MT-CYB AHCY KLK10 PLEKHG3 PRSS3 SEMA3B CLDN2 EREG ATP1B1 CDK1 MARCKSL1 ETS2 TNFRSF12A ACTN1 IFITM2 EFNB2 LGALS4 TFF3 H1-5 VCL RASL11A EPCAM GMDS KRT80 RAB25 MUC1 DSP PPDPF CD55 PCSK1N LGALS3BP CENPE MYO1B LAD1 TNS4 DPEP1 LMO7 SPTBN1 PTTG1IP CST3 CXCL3 OASL EPHB3 SQSTM1 CLTB RPS19 FERMT1 S100A6 SPINT2 IFI27 CENPU RAB11FIP1 TTC16 VEGFA KLF3 SMG1 PPP1R1B JUP L1TD1 LEFTY1 NTHL1 MFSD2A SERPINB1 CCND1 CCNA2 MTUS1

Column: Table3.XLSX-Table_S2-Supplementary_Table_3_ssGSEA_marker_genes
Caption: Click here for additional data file
Genes (767): IL17RC CCR7 LRP1 HIVEP2 HLA-DMB RALB CPM HVCN1 PDE6C PTGER2 GZMA LGMN DAB2 SIGLEC9 ALDH1A2 FPR2 CCNA1 PLA2G4A CLEC17A KIR3DL1 KIF11 CD33 PRDX1 FGF18 TMBIM6 KDM4C C1QB CDC7 FCER1G PDCD1LG2 NCAM1 SIGLEC1 CCL3L1 GEMIN6 MMP25 CSF2 KIRREL3 LST1 FUCA1 ETS1 ASGR1 USP9Y NCR1 ABCA1 ITGB1 KRT86 SIGLEC5 OFD1 THBD GPR27 AQP9 F12 SLC7A7 TLR8 ILDR1 ABCD1 SIT1 NDUFB9 KIR2DL2 DLC1 YBX2 PKD2L2 ADRM1 SELP METTL21A UPK3A MS4A2 CLEC5A GPX1 HSPA4 NFKBIA TNFAIP2 SELE LGALS1 MPL CYP27B1 GREM2 IL4R STAC SIGLEC8 TIMM13 EZH2 ABTB1 FFAR2 CNPY4 FCGR1A GFPT2 MNDA HTR2B CASP5 GLS2 HDC ANXA5 CCNA2 RGS1 TNFRSF17 ACAP1 FBXO30 IL32 CCL3L3 ARHGAP15 CCL13 CD59 KNTC1 DEPDC5 GLUD1 ACTR3 DAPP1 KLHL7 ESCO2 NTRK1 PARVG ULBP1 CMKLR1 IL3RA LONRF3 CD109 GPRC5C BBS12 MAN1B1 PLEK RPL37A CD84 CLEC7A ST8SIA4 CD1D GAB3 PKM FCER1A IGF2 COL5A3 ATP5F1B GNAI1 CD3G HNMT CARD8 CHST12 XRCC6 RTKN2 MMD HLA-DQA2 P2RY14 B3GALT2 BIRC3 CNR2 CDC25C RAB1A METRNL FGF2 ATIC ARL1 PTRH2 DOC2B CDA CD8A CREB1 ICAM3 BLK HUNK NCOA4 RCSD1 CD63 DYRK2 CLEC4A HEY1 AQP3 WNT5B CCR2 FSTL1 EXO1 TNFSF14 SMCO4 CSTB KRT80 FCRL5 COX7A2L ENTPD5 TREM1 TSLP IFI16 ATM CA2 TYRO3 LRRC32 CD19 IL17F GPR18 CEACAM3 CETN3 LILRA5 TRAT1 SH2D6 AMPD2 FRAT2 S100A12 BTN2A2 S100A8 LSP1 CXCR1 IKZF1 RPS24 ARHGAP10 FASLG CD83 ADAM28 IL17RE SEC14L1 HELLS CDC5L CCR9 ERBB3 MYC STAB1 DPYD PRC1 CD160 ADA2 RNF128 CLIC3 SIGLEC6 SCG2 NCR2 RUBCN CXCR4 NR4A3 CLIC2 CD209 NUCB2 ACP5 DHFR KRT23 CD4 TNFRSF10C IGF1 TNFRSF1A CPA3 FCGR3A SLC35B3 CD302 ASGR2 NAA16 HRH1 CTSS LMNB1 BRIP1 CSE1L AKR7A3 PTGS2 BST2 AKT3 PHRF1 ZCCHC2 NFATC2IP TRAF3IP2 NIBAN3 DUSP2 ZAP70 CCNB1 CDK5 CCL23 SRA1 CD300E ARHGAP25 EXOC6 BACH2 CD72 NME8 FOSB RNASE3 CRTC3 CD52 OGT CTBS FN1 CD207 VNN1 BCL6 FCRL1 CASQ1 TPK1 CSF1 PDCD1 PTGDR2 CD3D ABCB1 PLAU CCL14 CD151 KIR2DL1 CD86 RRP12 MMP12 IL23A CHRM3 GNG7 PDE4B C2CD4B TXNIP IL2RB ATP5MG KIR2DS4 FERMT3 REPS1 FUT5 SIGLEC10 HSD11B1 ITGA2B ALDH9A1 LAMP2 C1GALT1C1 RETREG1 MPZL1 ADAMTS12 CD180 MAK DAPK1 GRIN1 SLC18A2 KLRG1 EIF1 STX4 S100A4 CD47 TIGIT CD2 SPP1 CTPS1 RAET1E VIM SAV1 MMP15 FUT4 GSS NUF2 IFITM2 BCL2L1 CXCR6 GNLY CD36 SELL CCL5 HLA-DOB DAPK2 GM2A MGAM IGFBP5 FES PSAT1 GATA3 FYN CRTC2 FZR1 MSRB1 SIGLEC7 MICB PSAP OSBPL1A FLT3LG ITGB2 CD53 LAIR2 DARS1 SIRPG MS4A1 FPR1 GPR137B RUNX2 SLC25A37 CNPY3 BST1 LAMP3 CFP SORL1 CYP27A1 CAPG GPR25 PNOC GATA2 HLA-DQA1 FCRL3 CRTAM KLF5 FADD XPO6 DDX55 B3GAT1 GIPR MLST8 ISM2 HAPLN3 CMA1 EMP1 AHCYL1 TRADD RARA GPT2 ST3GAL6 CREB5 IL17RA CLEC1A CAVIN2 GDE1 C5orf15 CTSZ HIGD1A ANKRD22 CALD1 SAMSN1 DAB1 NRP2 VNN2 SP100 DOCK9 TCL1A PDPN TMED2 MINPP1 EIF3M ADGRE1 ELMOD3 RHOA MARCKSL1 RBMS3 TRIB2 MFAP3L RYR1 GPR65 FCRL4 APOL3 ATP6V1A HDAC9 CCL1 EXOSC9 GUSB MBP COL23A1 CD48 C3AR1 KIR2DS2 FURIN STAT5A FTL C5AR2 L1CAM TMPRSS3 FCGR2A GZMK IL1RN FABP1 FGF7 HDGFL2 EVI5 HAL FKBP4 FCAR CYBB FST TEX264 RPS7 ATP10D AHSA1 BMI1 PELO CSRP2 CEACAM8 GBP3 FCGR2B MS4A6A CR2 CCL21 STEAP4 GRB2 GZMM CXCL1 FZD2 DGKH F11R TOGARAM2 KLRF1 LRRC42 TREML1 DLL4 SIGLEC14 CSTA SYNM DNAJC12 P2RX5 MICAL3 KIR2DS1 MICA IL34 CAPZA1 ADAMTS3 ITGAM CD200 TRAF1 PDCD6 SNURF ALOX15 PNPLA6 CD3E NOL11 DAXX KIR2DS5 INPP5F ACADM SLAMF9 CYTH1 CD7 CBX6 THUMPD2 C2CD4A CASP3 GPR183 HOXA1 CENPF PILRA TBX21 IL12A IRAG2 TNIP2 SPCS3 ANK1 GSTA4 FABP5 CD101 PDIA4 IL18BP TREML4 CCL18 CD38 CD96 ENG CCDC88A ITGA4 ICAM2 DLEU7 ACTG1 MARCO BTN3A2 CDKN3 KLHL21 P2RY10 ADAM12 CD79B RAB38 ZCRB1 RAB27B CNR1 CD14 PGGHG TAL1 CREB3L4 GMPR RAE1 CSF2RA MDH1 ADCY9 TACSTD2 LAMC1 RNF141 SETD7 DUSP14 DPP4 CD22 UBD UQCRB B3GALNT1 CD300LB DRC2 MOCOS CLTB SDCBP LILRB5 IRF1 FCRLA HS2ST1 CD69 GPSM3 HS3ST1 CCL20 SFXN3 STAP1 PRSS23 CHST15 CAMTA1 CD70 NRP1 BCL11B KANK2 TLR9 FOSL1 BIRC5 PDGFRL CD68 ITK ENC1 HSPB6 HK3 PIK3IP1 SKAP1 FCN1 C1orf54 DAZAP2 APOBEC3A NKG7 GZMH RNASE2 MAGED1 ITGA9 SH3KBP1 ADAM8 SLA ZEB2 PTGS1 CCR5 CTSD CD300LF ACTN4 AHNAK SMAD4 TNFRSF11A CFHR3 SIK1 RETNLB ADGRE3 CFL1 FOXP3 S100A9 TOX4 TFEC LCK MRC1 CSF3R CD27 IL17A PROK2 COL4A1 HLA-DPB1 LIME1 NPL CXCR2 CCT6B ITGAL DUSP6 ITGB4 ALDH3A2 EIF4A1 TIPIN IARS1 MAPK7 CEBPA HSPA6 MYL6B FCRL6 KIR2DL3 INKA2 CCL26 IL21R DACH1 GASK1B GATM RGS16 IFT80 RRAGD CYLD VCAM1 SLC6A4 DBNL ABAT CLEC9A CLEC10A CSNK2A2 ATP6V1B2 CFLAR CYRIA IGSF6 ABHD3 CRYBB1 CTSG CLCN5 MC5R PTGIR AIM2 ITIH2 FCRL2 GABARAP CSF1R AHCYL2 LTC4S AIF1 CDH2 KIR3DL2 BTNL8 IL5RA CDK5R1 AKNA NEFL NOTCH3 HLA-E RDX IL17C CCL4 LTK NOS2 SIRPA ATP5F1A TREM2 ELMO2 DCAF12 FCGR2C SPIB BCL2 GLIPR1 UBA52 KLRC1 FRMD4A HAVCR1 BASP1 BZW2 EMP3 C1orf162 CD37 COL4A4 DYNLL1 TAGAP ENPP1 CD55 CD6 STAT5B RPS9 CDHR1 CDH3 WIPF1 PSMC4 EGR3 FCGR3B CLEC4C HLA-DPA1 UPP1 PTGES2 IDH3A C1QC LCORL LDB3 SOX5 IL26 PQBP1 RNF125 UBASH3A DDX17 F13A1 AICDA NCF1 LIPA CD40 TNFRSF6B IVNS1ABP ALCAM ASB2 AMT SLC15A3 IL10RB PHLDA1 AXL SERTAD2 PORCN
